Paper: PMC5018677
Gene lists read by software from the paper's tables and supplementary files (Rummagene). Names were converted to human gene symbols, whatever the organism studied; row order is not kept.

Column: v1.xml-Table_2-A
Genes (5): APLNR, GNB3, NR3C2, PGR, SCNN1B
